Paper: PMC7876476
Source: Rummagene, which extracts columns of genes from supplementary tables. Genes are given as human symbols even where the study used another organism, and not in the table's order.

Column: fgene-12-636620.nxml--U5_snRNP_protein
Caption: U5 snRNP proteins (PRPF6, EFTUD2, SNRNP40, and DDX23) have been associated with human cancer (**Table 4**)  U5 snRNP proteins linked to human cancer via somatic mutation or dysregulation of expression, and their association with other disordersPRPF6PRPF8EFTUD2SNRNP40DDX23
Genes (5): DDX23, EFTUD2, PRPF6, PRPF8, SNRNP40

Column: fgene-12-636620.nxml--Spliceosome_factor_gene
Genes (6): PRPF3, PRPF31, PRPF4, PRPF6, PRPF8, SNRNP200
